Paper: PMC4352040
Source: Rummagene, which extracts columns of genes from supplementary tables. Genes are given as human symbols even where the study used another organism, and not in the table's order.

Column: pgen.1005056.s009.xls-SupplTable1-Human_Homolog
Caption: selected amplicons with ZDiff> = 2 and ZDiff< = -2 as primary screen hits (**S1 Table**)  Primary screen scores.Amplicons of primary Pvr modifier screen with resulting ZDiff > = 2 or < = -2. Pvr Enhancers, Suppressors, and Upstream Regulators are indicated.(XLS)  Click here for additional data file
Genes (312): DDX47, ACACA, PSMD12, RPF1, PRPS1, RBM26, SF3A3, CACTIN, PSMD3, PRSS54, DNER, ZC3H3, RPL5, RPL12, STK26, RPL17-C18orf32, RPS24, UQCRC2, RPL22, TRPC4, EIF3E, EIF2S2, ZMIZ1, CCNE1, DUSP12, DDX39B, VRK1, RPS3, IGF1R, GFI1B, RPL18, SNRPD3, RNASEL, NPHS1, OSR1, PLAGL2, MIOS, MAP4K3, SNRNP200, ABCE1, DCLK2, CIC, TRRAP, DDX6, MAGI3, NECAP2, TJP2, SNW1, EEF1G, AMPD2, UBA52, SUPT6H, ATXN2, STK36, RPS2, SNU13, MRPL24, PTEN, UBA1, CD109, FRK, ATOSA, BMPR1A, EIF3CL, NCAPG, MED17, DIS3, POLR3D, TUBA3D, PKM, EXOSC10, EIF4A2, SNRPD2, SLC30A1, EIF3A, DUSP7, PPP1R14B, ZNF121, BEST2, HSPA8, SDAD1, CRNKL1, RPS10, EIF3G, CLCN7, SMARCD1, CSNK2B, RPL9, RPS17, NXF1, DIMT1, FAM20C, EIF3F, RPL7, RPS29, TSC1, PRPF8, CSNK2A1, SRPK3, RPAP1, FLT1, PUF60, ADK, SMARCE1, EIF3B, PALS1, RPL18A, SCO1, NUDT6, PRKAG2, EEF1A1, U2AF2, RPL36, EIF4G1, DDA1, CDK10, PRKAA2, CAGE1, STRAP, POLR2H, PSMD6, RPS21, EIF1AY, PPP2CB, RPS8, SF3B4, EGFR, RPL39, RPL31, RPS3A, RPS6, EPB41L4A, ACADSB, SNRPE, ALYREF, RRAD, RPS4X, PSMC2, POLR2C, CDC42, RPS11, RPL15, RBFOX1, HLF, SUPT16H, PSMD11, XRN1, PRSS12, MTMR2, FBXL16, PSMD14, RPS5, AGO2, MARK3, ELOVL1, CADM2, SNRPF, TWF1, RPL35A, DCX, PABPN1, TBC1D7, PSMB4, PTPN11, GAB2, ALAD, RPL4, FAU, FOXO3, VIRMA, NUP153, NOVA1, VCP, CNOT1, RPL27A, ETNPPL, STK11, ARID4A, RPL38, RPS28, SNRNP70, PSMD1, LRRK1, RPS23, CWC22, NUP160, RPSA, RBM19, BUD31, DSCAML1, PRPF19, QKI, RPLP0, MRPL43, POLR2F, MAP2K7, RPLP1, CELF2, SP1, RPL32, SNIP1, RPL8, PSMB5, POLR2E, GTF2F2, PPP1R37, PSMA3, RPS15, SCD, RPL21, PPP2R5A, RPL19, ARHGAP20, PSMD2, SREK1, SREBF2, EIF3M, SMARCA4, CRIM1, DYNC2H1, ZBTB41, CPSF6, NR1H3, RAD21, GYG1, RPL23, SNRPB, PAXIP1, RAB1A, PDE1A, CSNK1A1, SAP130, TFAP4, RPS16, KPNB1, ZNF205, RPS12, RXRB, GON4L, PRPF3, RPL3, SF3A1, FEN1, SPO11, CIZ1, PSMB7, NUP205, SCYL2, AKR1B1, LATS1, ODF1, NUP107, PABPC4, POLR3E, NR2F2, CPA2, RPS7, CDC40, CDT1, RPL26L1, COL13A1, PLEKHM3, CALM3, TRIP12, EIF2S3, PRKG1, TMED5, CDK1, SLU7, POLR2G, RPL14, PSMD8, XRCC6, RPL10, PPP2R1A, RPS26, RRM2, RPS20, NCOA7, SNAP25, TUBGCP2, UTP6, NEK11, TMEM161B, TSC2, PLRG1, PPP4C, RNF10, MOB2, WDR43, ARID1B, ARL16, COPZ1, CFL2, CNGA2, RPL13, MRPL48, POLR2I, SURF1, HSPA1A, SMARCC2, CCNA2, RPL6, MTREX, HSPA5, ETF1, RPL37, RPL35, SUDS3, GALNT6, CASK, FBL

Column: pgen.1005056.s010.xls-SupplTable2-Human_Homolog
Caption: enhancer genes based on a cutoff of ZDiff> = 2.2 and ZDiff< = -2.2 (**S2 Table**)  Verification screen scores.Verification screen amplicons, Z scores of all replicates with resulting ZDiff values. Homologs and Scores predicted using DIOPT—DRSC Integrative Ortholog Prediction Tool (www.flyrnai.org/cgi-bin/DRSC_orthologs.pl)(XLS)  Click here for additional data file
Genes (71): MIOS, PPP2CB, ETNPPL, DDA1, DYNC2H1, CNGA2, DSCAML1, PTEN, PPP1R14B, ZMIZ1, XRCC6, NPHS1, PPP1R37, PPP4C, SMARCE1, VIRMA, MTMR2, XRN1, NR2F2, NR1H3, BMPR1A, SAP130, CRIM1, FAM20C, AMPD2, MAP4K3, TSC1, SUDS3, DUSP7, TUBGCP2, ARID1B, RXRB, ARID4A, RRAD, PAXIP1, PPP2R5A, IGF1R, PLEKHM3, FOXO3, ELOVL1, ALYREF, SLC30A1, AGO2, CDC42, NCOA7, PRKAA2, MARK3, STAC3, CSNK1A1, CIC, RNF10, RNASEL, CCNE1, TBC1D7, PTPRG, FEN1, PIEZO1, H2AC21, TRIP12, ADK, H2BC9, TFAP4, TSC2, NECAP2, EGFR, LATS1, SUPT16H, BIRC3, CALM3, CADM2, CLCN7

Column: pgen.1005056.s015.xlsx-common_regulat_PVR_ins_Table_S7-Hsu_up_insulin
Caption: and InR stimulation, comparing ‘low Pvr’ and ‘high InR’ conditions (Fig. 7B; 153 phosphosites: **S7 Table**)  Commonly regulated Pvr and InR phosphosites.Phosphosites predicted to be targeted by both Pvr or InR, based on their common directionality of change under conditions of ‘high Pvr, low InR’ and ‘low Pvr, high InR’.(XLSX)  Click here for additional data file
Genes (15): ARFGAP2, BRD4, GBF1, SRSF11, ABCF1, MAP7D1, NEDD4L, CLSPN, EIF4G3, NOLC1, EIF4G2, EPB41L3, YAP1, SSRP1, MARCKSL1
